Paper: PMC8755543
Gene lists read by software from the paper's tables and supplementary files (Rummagene). Names were converted to human gene symbols, whatever the organism studied; row order is not kept.

Column: 41388_2021_Article_2103.nxml--Protein
Caption: the published RPI-Seq algorithm to predict the proteins that interacts with KDM4A-AS1 potentially (Table **2**)  Prediction of RNA binding protein using RPI-SeqARUSP14FUSPTBP1KDM4A
Genes (5): USP14 FUS KDM4A PTBP1 AR
